Paper: PMC6560758
Source: Rummagene, which extracts columns of genes from supplementary tables. Genes are given as human symbols even where the study used another organism, and not in the table's order.

Column: 12974_2019_Article_1511.nxml--Gene
Caption: using SYBR ® Green QPCR Master Mix (Agilent Technologies) and the corresponding primers (Table **1**)  List of primers used in RT-qPCRARG1IL-1bIL-4IL-6IL-10IL-13CD206CCL2CCL5CD68CX3CR1GAPDHGFAPINOSTNFa
Genes (12): ARG1, CCL2, CCL5, CD68, CX3CR1, GAPDH, GFAP, IL10, IL13, IL4, IL6, MRC1
